Paper: PMC6978551
Source: Rummagene, which extracts columns of genes from supplementary tables. Genes are given as human symbols even where the study used another organism, and not in the table's order.

Column: main.nxml--Gene_Name
Caption: and 3 considering empagliflozin bioflags; those proteins known to be modulated by the drug (**Table 2**)  Proteins Known to Be Modulated by EmpagliflozinSTAT3NOS2IL6BDH1IFNGALDH2GCGINSACE2BDNFHDAC1HDAC2HDAC3HDAC8
Genes (14): HDAC2, IFNG, HDAC3, GCG, HDAC8, HDAC1, INS, BDNF, IL6, NOS2, ACE2, ALDH2, STAT3, BDH1
